Source: Rummagene, which extracts columns of genes from supplementary tables. Genes are given as human symbols even where the study used another organism, and not in the table's order.

Genes (6): BAG6 C6orf47 CLIC1 GPANK1 MSH5 PRB3
Column: children-10-01066.pdf-0-Participants

Paper: PMC10296955
